Paper: PMC10941541
Gene lists read by software from the paper's tables and supplementary files (Rummagene). Names were converted to human gene symbols, whatever the organism studied; row order is not kept.

Column: HBM-45-e26641-s002.xlsx-Individual_gene-g_associations-Unnamed_1
Genes (469): NAAA, XKR9, SSBP2, DTNB, ANXA6, SACK1D, LRP8, ENTREP2, SEH1L, CIDEB, JAK2, HTR7, TIMP1, CHD9, ARHGAP4, DHDH, ATP2A2, RSRC1, OAZ2, THOC2, EPHA8, RHEBL1, CD99, PTTG1IP, ZFAND6, RAPGEF2, ARPP19, ENC1, PPM1M, ERC1, ETV1, DDX55, CDKN2D, CDK5, IL6R, RASSF8, MAOB, ECEL1, ZCCHC8, NFIA, MT1F, LRCH1, GFAP, PLXDC2, TBL1X, DNPEP, CTSH, F12, ZIM2, RALGAPA2, CD74, CEP57, POFUT2, WDR75, ARL4C, PPP1R42, CRACD, PLEKHH2, CUX1, C8orf34, KCNV1, RARB, CCDC68, STX8, INHBA, PHF11, DENND6B, RHO, CD70, TDRD9, RAB27B, SST, PRSS2, FOXP2, STAT6, FOXD4L3, SEC24D, ZNF365, UIMC1, ZIC1, GALNT13, PIRT, PTH2R, GALNTL5, KIRREL3, RYR3, DDAH2, PPP1R35, SEMA5A, TRPM3, STARD4, NPNT, ADAMTS8, DPP6, PEG10, MYBPHL, TIGAR, GUCY1A1, HSF4, TEX29, PLAGL1, DACH2, WDR19, AIM2, FGL1, RAB3D, ZSCAN5B, NME4, CXCL16, ID4, CCDC181, ARRDC4, NUPR1, ATP2B4, GALP, EIF4EBP1, HSPB1, CMTM3, DAB1, INSYN2A, NKAIN4, CPSF4, CYP2E1, H1-10, IQCK, MEF2A, BRINP3, NELL1, NXPH3, ACSM5, KIAA1549L, SOST, STK33, SLC3A2, PID1, DAW1, CDC42SE2, SMAD9, CHRM2, PRSS1, ASPSCR1, SBNO1, CARD9, ITGB4, HLA-DPB1, PLEKHH3, TLL1, DDX59, PDPN, FDXR, HLA-DPA1, TRPC3, ZMYND10, IFT81, PKP1, PDZD2, LRRK1, ELAVL4, INTU, IPCEF1, SAE1, CFAP144, ARPC4, VXN, TP53TG3, LGALS3, BCAN, P2RY2, GRP, ATP8B4, KATNAL1, GMNN, CELSR1, SERPINF1, PDLIM5, DCAF4, ENTREP1, KCNIP4, KCTD8, BMP8B, ZMAT1, HTR2C, PAK1, SLC39A2, SMPX, OSTF1, RGS22, MYL3, LRATD1, SAFB2, SLIT1, CMYA5, TPBG, SV2C, FHAD1, KCNK13, PTCHD1, DGKB, MAPT, NFIX, MDK, SLC17A6, SDCBP2, OSGEP, RPS8, MOXD1, ST6GALNAC5, TMEM181, KCTD12, IP6K2, VCPKMT, KCNH7, TMEM145, CADPS2, NOP53, CALM3, PKN1, ABHD4, MKX, CABCOCO1, BCL7C, SYT12, RGS9, LYVE1, TBL1Y, CCND1, SLC20A1, SYNE4, SYTL4, BMP4, ENO4, ILDR2, RFX5, MICAL2, SNCAIP, CCDC77, ATPSCKMT, MS4A7, UXS1, CYRIB, ISLR, CRISPLD1, SRGAP1, CEP95, SLC38A1, MXD4, RMI2, AP1S1, RYR1, CLEC18B, COL20A1, CLEC4G, KLK7, TMCO4, CREG2, CMC4, MOB3A, NRN1, ANO3, RETREG1, PHLDA2, PIANP, UBE2S, TSHZ2, SH3TC1, ADO, CTXN1, PLAUR, SEZ6L, AEBP1, PCDH1, MAMLD1, RPL4, SLC12A8, PRSS3, CD44, PFDN5, TMEM268, RADIL, MS4A4A, NT5DC3, LUC7L, CFAP210, DPF3, WLS, DYNLT5, SYT6, ACRV1, ADI1, GPRIN3, FST, HSD17B14, TUBB2A, NOS2, CH25H, ZNF20, HOMER3, MX1, RAB29, MGP, FAM13A, EFNB2, RIN1, LDB2, SPRR2G, LSAMP, VPS26B, C1QL2, C20orf96, SLC22A4, ZNF395, SEC16B, GRM8, CLEC2B, ANGPT1, LPL, MEIS2, ETV2, RASGRP2, NPY5R, MARCO, PTCHD4, PSMG2, STON1, WDR36, PCDHGC5, TSPAN18, PDCD5, VSIG4, CCDC85C, GMIP, ZNF684, BRAT1, CAPG, HTR3A, MINK1, TMEM81, LTK, OXCT2, EIF3E, COA3, BANK1, LRAT, RUNX2, C1orf162, MFN2, GUCA1C, TAMALIN, CES2, FANK1, PYGO1, TNFRSF11A, RMDN2, CYP26B1, GABARAP, FANCI, PABPC1L2A, NDUFC2, SLC25A37, GSTO2, TRIM26, CHSY3, UMODL1, GNB5, PLCD3, HDAC4, FSTL1, C5orf24, NPTX2, MACIR, MGST2, NPL, IL13RA1, CHIC1, H1-0, GGCX, ULK3, EARS2, KCNG1, PGA3, PTH1R, TWIST1, YIPF1, PLAC9, RPL10A, CSGALNACT1, RPL13A, TMSB10, PWWP3B, CRYM, MAL2, DNAH6, CCKBR, PACSIN3, ADCY7, MCHR1, OR14I1, HLA-DRB1, LYRM4, WIPF2, BSPRY, ATP6V1C1, DCC, BTN2A2, FARP1, TAGLN2, TENT5A, LHFPL3, UBFD1, EEPD1, LY6D, NEURL1B, SCN1B, SULF1, ACAT2, DCLRE1B, EGFL6, GSTA3, SHD, MICA, GJB5, DMRT3, GALNT10, APMAP, CCNYL1, GABRQ, PRRX1, MEGF11, OSTN, CIMAP3, CCDC191, C1orf216, FAM86B1, RNF121, HSPBAP1, KBTBD3, UBA5, RFC3, XKR4, GRM4, CAB39L, WTIP, CTC1, ATP2B3, APLNR, PAWR, SBSN, NDST4, TNFRSF4, RAD54B, SSTR2, POR, FILIP1L, CSTB, FERMT2, TLX2, GSTM2, PENK, DHX35, TMX4, GYPB, LIX1, MYL6, HDAC5, GSE1, METTL21A, RTL6, C4A, SLC9A7

Column: HBM-45-e26641-s002.xlsx-Individual_gene-g_associations-Unnamed_8
Genes (553): LOXL1, RBP4, MSANTD1, MAP3K3, BCAR3, TSPYL5, MYL6, SV2B, MEGF11, RPLP2, NNMT, RAB27B, FANK1, TBL1X, DTNB, ORAI2, MTRF1L, KCNV1, NOP53, SEMA3C, CPNE3, CGB5, ZIM2, RTKN2, CD74, FOXO1, CD44, MICB, COPZ2, CMYA5, SHROOM2, PAK1, TIGD3, PCDH19, TYRO3, NELL1, DENND4A, RGS9, CALML3, MAL2, HOMER3, SH2D5, FILIP1L, ARF3, SLC38A11, CFAP45, DHX35, CD99, PPP1R14C, PRCP, TLCD4, GPR158, SPHKAP, BMPER, SAFB2, HLA-DRA, ULK3, PLXNA1, CDC42SE2, KCNIP4, KIAA1549L, NUAK1, FANCG, TNFRSF11A, CYRIB, CLIP4, ITPKC, PTCHD1, PI4KA, NREP, NUPR1, TENT5A, SLC16A14, C2CD4C, PKIB, ADCY7, BCAN, MXD4, TMEM186, RASAL3, ENO4, CEP95, CRYM, RMI2, INHBA, PARVG, RPS2, SOST, CCN2, BTN3A2, C1S, NLK, SLC30A3, GABRG1, SLC6A7, ADCY8, PLAGL1, CCKBR, BEND5, IGSF3, TUBB8, NPTX2, CDH8, IL13RA1, NEB, OTOGL, GRN, RPL4, HLA-DMB, C8orf34, TSHZ2, RARRES1, TMEM145, GMIP, NICN1, ELAVL4, FSTL1, SPARC, GGTA1, NPC2, GCNT4, NEUROD6, GALNTL5, APOL6, CHIC1, SCAF11, SEC24D, BTN2A2, ABTB2, KRT17, DDX55, SNCA, NWD2, ARMC10, SERPINF1, CADPS2, APLN, PWWP3B, PRPH, ARHGEF10L, SLC20A1, DCAF4, GARIN5A, EARS2, ZFYVE9, LRRTM4, HTR1F, CAMKK2, BRAT1, TEX29, JDP2, HTR3B, KLHL35, BHLHE22, TMCO4, PCOLCE2, ZNF223, DDX59, CBLN1, HTR3A, CLEC2B, CANT1, TLCD3B, PEG10, DDAH2, C4A, SHD, CD53, GRM4, FMN1, RPL10A, CYP26B1, PTGFRN, MKRN2, SEZ6L, RPS8, BEND7, MYL3, CREG2, NLRC4, NPY1R, ADAMTS8, MYBPHL, FREM3, SYT6, RMDN2, CHML, FST, CES2, FXYD6, TSPAN4, CFAP144, DCUN1D3, ACTR10, ZMAT1, LYRM4, CARD8, PDZD2, CACNG3, CPNE8, VSNL1, LANCL3, SCN3B, IPCEF1, METTL21A, SSBP2, HTR1E, PDCD6, INSYN2A, MEIS2, MS4A7, RARB, SORBS3, RGS4, ADM, NAGPA, CTXN1, ARHGAP27, HLA-DRB3, METTL21C, PLXDC2, NRN1, FSTL4, OSTF1, SRPX, SLC25A37, BACE2, HLA-DRB1, TENM1, FKBP5, CDK2AP1, PMEPA1, CSF2RA, KCNS1, CLXN, PRKCA, NGEF, CASQ1, UBL3, BANK1, SBNO1, AFF1, MRTFB, LIMK2, LUZP2, ADIRF, PRKCD, IL6R, ST3GAL5, ASPSCR1, RHOC, TPBG, CEP152, MOB3A, MLIP, SEH1L, SEMA4F, TBL1Y, KCNH1, RADIL, ABCC12, LMCD1, PDCD5, NFIA, CH25H, TRPM3, CNTN5, SEC16B, NMB, PAWR, DYNLT5, GNB5, CEACAM19, FBP1, TSKU, TNFRSF1A, CPNE5, HTR2A, TNPO1, ARHGAP29, CCDC110, MKX, RAB3D, PDPN, B2M, GSE1, FAM13A, CYP2E1, CHRM2, ABI3BP, MOGAT1, APLNR, KIAA0408, RFTN1, DHRS3, CMTM3, ARRDC4, TMEM268, WDR1, LRRK1, ITPKA, ZNF365, CCDC68, RPL23A, STON1, CTC1, PID1, RAB29, GFRA1, AHR, CAPS2, PACSIN3, STAMBPL1, WEE1, NMT2, GTF3C6, TIMP1, NOS2, EMILIN2, NETO2, LY96, APMAP, PRSS12, PTPRO, UXS1, NEK2, MAPK11, GALNT13, RORB, MICA, KCTD8, C20orf96, GABRQ, MARCO, ITGA7, ABHD13, SYN2, GABARAP, THSD4, MACIR, AP1S1, CCNYL1, TRIM48, DNAH6, KCTD12, GGCX, NAPEPLD, SCLT1, ELOVL7, HSPB1, LIX1, SYNE4, SVOP, CHST10, POLR3G, CAMK1G, NIPAL2, KIF17, RTL6, HLA-DOA, ADO, SEMA5A, LRRC56, TOX, LRP8, OLFM3, ZNF497, TRPC4, PIK3R1, CPZ, CRABP1, SAG, PTTG1IP, VXN, CCND1, LPL, FAU, TTC29, NPL, C11orf87, RHEBL1, VSIR, OPRM1, CRISPLD1, CHI3L1, RFX5, ENC1, PIRT, THRB, PLEKHH2, ADAMTS3, GFAP, SERTAD4, CIDEB, STAT4, RHO, SAE1, SUSD1, LDB2, LTK, PRNP, RARG, SPICE1, PPP3CA, RAPGEF2, LAMA4, KCNMB4, CHSY3, PDE9A, NXPH3, PKD2L1, PTH2R, ST6GALNAC5, MS4A4A, FHAD1, ZFAND6, SLC35F3, WSB2, ATP6V1C1, SMIM43, XKR9, PYGO1, TMEM45B, AQP9, NEURL1B, MYBPC1, CMC4, NEXN, TDRD1, TAMALIN, STEAP2, CA10, PHLDA2, HLA-DPA1, SLC38A5, SUSD5, GMFB, CERS6, CLDN5, L3MBTL4, RPL13A, ANXA5, CABCOCO1, UBXN10, DGKB, WIPF2, ABHD4, B3GALNT2, GPR180, CBLN4, IER5L, FRMPD2, CHRNA3, CSGALNACT1, NPPA, DCDC2, RAB11FIP1, WDR36, DBI, MICAL2, NPNT, EFNB2, PLAUR, RNF152, FAM171A2, ANO3, NDEL1, C1QL2, FBLN2, ZBTB33, STAT6, FEM1C, HLA-DPB1, KCNQ5, CCDC3, ADTRP, FBXO28, EPHX4, F5, TRHR, SLFN5, PANX1, CCDC77, OPN3, NAAA, LRATD1, ATRNL1, TYRP1, EEIG2, ANGPT1, TLE2, RPL30, DNPEP, SLIT1, FAM162B, SMAD9, PCDHAC2, RPS19, DUSP3, DACH2, FOXP2, ATP2B4, VWA2, DGKD, COL12A1, CFAP52, RETREG1, EEPD1, ARPP19, ATP2C2, SERPINA1, C11orf96, LAT2, OCM2, SLC39A10, EML4, LY6D, RPL13, SOX11, TP53TG3, YIPF1, CHL1, SLITRK2, RABEP2, DPP6, OR14I1, HRH1, PLCD3, SMAD7, PABPC1L2A, PCDHGC5, TMPO, LST1, STK33, TMEM81, NDST4, PLAAT5, KMO, RAD54B, GABRA4, MDK, GSTO2, STARD4, SMPX, GPR183, C1R, CUX1, RASD1, VPS26B, CLEC4G, RASSF8, CABP1, NPY5R

Column: HBM-45-e26641-s002.xlsx-Individual_gene-g_associations-Unnamed_15
Genes (474): TESC, COL20A1, ZNF395, KAZALD1, ONECUT1, CEP112, FSTL5, RBKS, ST6GALNAC2, KLHL8, RPH3AL, ATAD2, PHF11, OGFOD2, ARL4C, PAX8, DYNC2H1, OPCML, KIAA0319, VWCE, SHROOM3, FERMT2, SV2C, SATB1, CAPSL, SLC2A12, HBQ1, SDCBP2, PRSS2, C1orf53, DCC, DNAH14, YPEL4, TRMT11, ADGRA3, COX5B, COL21A1, TLL1, KCNC1, MXRA8, EMID1, NHLRC1, SULF1, POTEF, ADAMTS19, MIF, C1orf216, STK17B, GOLM1, TOMM34, MISP, SLC35F2, SLC17A6, DENND2B, NOP53, GJB5, ESD, LHX6, PDZRN4, P2RY2, GRP, SYNJ2, SLC39A12, CFAP54, FABP1, HPCA, TSPAN18, ZNF512, TSPAN2, ANKFN1, SYNDIG1, PRMT8, RPL12, STK33, EPHA8, CDK14, FEZF1, TTC23L, GREB1L, LRCOL1, SLC7A11, RHOXF2B, SST, PLCD3, OR6C2, NKAIN3, LRCH1, ADH5, PDLIM3, KRT1, CD99, GRIK2, PDE10A, TIGAR, MYLK3, DRC2, TNFRSF10B, LGALS3, TPH2, MT1F, LSAMP, ENTREP2, SLC3A2, RIPK2, PARVB, SLC16A6, KIF27, FARP1, TGIF1, IL17RA, ASPNAT, KLK8, CAMKK1, WLS, RERG, RUNX2, RBBP4, NR4A3, PAX2, CDH10, CAB39L, EPDR1, CLDN12, TRIM58, CES5A, WDPCP, ITGB4, ACRV1, IHH, ANO10, HSPB8, OLFM1, DUSP6, PCDHB4, KCNK1, ZNF45, LYSMD4, UBXN8, TCTN1, SNCAIP, DSP, ARHGAP42, IL6R, MT1G, DEFB124, ATP6V0A2, FABP5, PLTP, PDLIM5, CAVIN3, PRRT3, CCDC181, DDAH1, NKAIN4, IQGAP2, DIS3, FRAT2, DMRT3, ANKRD50, MGAT4C, CD70, PPP1R35, BHMT, GPR143, CCDC177, ELOVL4, TEX26, FAM163A, TMEM67, PPP1R1A, CTSH, CFAP251, SDF2L1, SPRR2G, KIZ, GMNN, RALGAPA1, TC2N, EBPL, ZNF449, DZIP1, BSPRY, ZSCAN5B, ZFPM2, ADM, NPTX2, FZD6, OSGEP, OSTN, DTNBP1, KRT31, XKR4, YIPF1, SYT10, CYP26B1, PTGIS, CCNB3, AUNIP, TNFRSF4, DYNC2I2, AS3MT, ENC1, GALNT16, TMEM87B, MME, SCG2, NECTIN3, CD38, DNAJC21, DCLRE1B, PGP, TMEM47, RBP1, FAM107A, CRB1, PRSS3, SACS, RAB34, CCDC80, PDSS1, CHD9, KLK7, PDGFD, DNAH7, SYTL4, ATP2B2, RS1, ETV2, CC2D2A, PNOC, TRIM22, TAS2R13, ARHGAP28, CFAP91, ADORA2B, TSPAN33, SRD5A3, INTU, CNR1, CLEC4G, HTR7, AOPEP, LAMP5, MT1M, TWIST1, RFX3, DPYSL3, ZMYND10, RADX, MGP, ASPHD1, NELL1, HDAC9, TECTA, NKAPL, RNF121, SKAP2, PTRHD1, SLC39A2, SLC26A11, GPRIN3, FAP, ANXA6, CHMP1B, HABP2, DNALI1, GABRQ, USP1, LYRM4, RASL12, PSD, ASB2, KCTD8, LRAT, M1AP, FMOD, TCEA3, SCN1B, PTPN3, TLE3, CFAP69, MDK, IL20RA, TP53I3, PRSS23, NCOR1, WTIP, MCF2, CLEC18B, ATOX1, AP1S2, RASSF3, PGA3, BCL7C, RAD54B, SLC38A1, NFIX, GABARAP, CLYBL, PCDHGB2, CYP4F12, PKN1, LYVE1, MYOZ3, NWD1, MYB, ENO4, MEIS1, RYR3, TMEM42, PLEKHH3, HHIPL2, RFC3, TNIP3, SMYD2, LPP, DENND6B, ADCYAP1R1, BCL6, MAOB, EEF1E1, ASCL2, GEM, ANGPT1, PLSCR4, NR2F2, FAM86B1, NAAA, FOXD4L3, ZIC1, ING1, RPP40, SRGAP1, PLK2, PLAGL1, RYR1, KRT33A, CCN5, IL17RB, GSG1L, LCN8, ZC3HAV1, ANO3, SCAI, CAPG, HVCN1, GRIK1, ZNF684, GNG4, PAK1, BMP4, TINCR, CFAP210, PRRX1, ENTREP1, CPLX2, VWA3A, C9orf72, MX1, DDAH2, ETV3, LUC7L, BICDL2, RIMS2, GPR26, GALP, LXN, DTNB, CHPT1, OSBPL8, MYL3, ALPK1, PER2, GLRA3, TMSB10, CPSF4, PKP1, TMEM268, CDK5, PRMT2, ZWILCH, ZIC4, ZIC5, SNCG, DZIP3, NQO1, THOC3, SYN3, HPCAL1, SCAPER, SLFN11, KCTD15, GSTM2, DSCC1, KRT33B, ZNF333, TSPAN16, ARHGAP4, HSD17B14, SLC6A17, HDAC4, EPCAM, FANK1, MOXD1, CADPS2, SLC15A3, PRDM5, IRX3, TUSC2, ENKUR, STAG1, RGS9, SULT1C4, FES, DCPH1, RAB27B, FKBP11, TAF9B, WDR19, ID4, TCERG1L, NPL, FANCI, SOST, LIPH, COL23A1, ATP6V1C2, NRIP1, AQP1, GUCY1A1, PRODH2, ATP2B3, TLX2, H4C3, HDAC5, HSPBAP1, PDGFC, OPTN, SEMA5A, PCSK5, TNNT1, TEX30, SMPX, BRAT1, PCDH8, SETBP1, CDH12, GLI2, KLHDC8B, MT1E, TCTN2, PLA2G4A, PLXNA3, MCF2L, BID, SACK1D, DBX2, SEMA6D, OTUD1, PTCHD4, HRH3, SCARA5, TENM4, PTHLH, COA3, RBFOX1, AEBP1, PRSS1, AP1S1, WFDC2, ECI1, SLC9A7, LGALS8, SMOC1

Column: HBM-45-e26641-s002.xlsx-Individual_gene-g_GWAS-Gene
Genes (23): SMPX, MYL3, NOP53, STK33, GABRQ, PLCD3, LYRM4, CLEC4G, CYP26B1, RGS9, KCTD8, PAK1, NELL1, PLAGL1, ANGPT1, IL6R, YIPF1, NPL, DTNB, ENC1, CD99, ANO3, NPTX2

Column: HBM-45-e26641-s002.xlsx-Individual_gene_morph_means-Note_Individual_genes_with_significant_g_associations_FDR_Q_05_with_the_meta-analysed_regional_morphometry_profiles
Genes (566): INSYN2A, INA, KCNIP4, BANK1, CCNYL1, LRRC4, SPARC, CBLN4, FAM117A, TENT5A, STARD4, GGCX, PLK5, ASGR2, L3MBTL1, BMP8A, RPL36A, ECHDC2, EPDR1, VPS26B, ARMCX2, LIMK2, CACNG3, NOP53, FKBP1B, SHD, JAK2, SCAF11, NPEPL1, GPC2, PPM1M, TMEM81, MAL2, OCM2, FANCG, OSTF1, ANTXR2, RAB27B, SPSB2, ZNF395, MAP3K3, TINCR, NPTX2, SCN1B, C1orf53, TBL1X, FNBP4, POLR3B, RPS10, ST6GALNAC5, PTPRK, REV3L, SYNDIG1, CEP57, SAE1, RFX5, PLXDC2, PLEKHH2, CD70, APLNR, ADO, GALNT13, STON1, ANO3, STK33, ABI3BP, THSD4, SPMIP6, RPL18, CFAP298, FJX1, PPP1R35, PAWR, FDX2, CELSR1, CPLX3, PLXNA1, SLC67A1, RPH3A, KCNMB4, RAD54B, FREM3, CTCF, AQP11, SAFB2, CDH3, YIPF1, SCN1A, RAB3B, CCDC39, C4A, EMC3, CCN2, KCNC2, CMTM3, PCOLCE2, PDLIM5, MXD4, RGS22, SOST, KCNQ5, SEMA5A, ANGPT1, KCNH1, LRAT, BACE2, TSHZ2, ZFP36, CFAP144, PCDH11X, DKK1, UBA5, TUSC2, CABCOCO1, SLC20A1, IPCEF1, KRT5, DACH2, HLA-DMB, TMCO4, N4BP2, KCNV1, CCDC25, CFAP45, DDX55, LRRC4C, NETO2, TUT4, ANKFY1, DNAJC27, MEGF11, BRWD3, RPS27, EFNB2, CHRM2, ARPC4, CEP95, NEURL1B, ATP6V1C1, SLC29A4, FAT4, THOC2, DBI, PRSS16, CALM3, C11orf96, CUX1, TBL1Y, TMPO, LRRK1, LUC7L, GFAP, PCDHGC5, CHIC1, GAP43, TAS2R45, AHNAK, B2M, SMPD3, USP37, SYCE1, KCNA1, TESPA1, HLA-DOA, RPL34, ITM2A, RPS20, UFL1, RPL13, SH3BGRL2, TSEN54, PIK3CD, BMP4, WFIKKN2, MYL3, CAPG, PCDHGB4, ZNF177, NACA, RALGAPA2, ATG5, KRT222, RFXAP, NOP16, MEIS2, SORBS3, P2RY2, UMODL1, RHO, PELI3, CIDEA, MAMLD1, MYO5B, SDSL, CEACAM19, EHMT1, GNA15, EIF3E, DDAH2, PGAM5, HYI, OPN3, RGPD1, OLFML2B, CHCHD6, CENPF, KIAA1549L, KHDC1L, ABTB2, PRUNE2, CADPS2, C1orf162, RYR3, CHD1, TPBG, LGR6, LPL, FANCI, SNX10, SIX4, ATP8B2, C5orf24, MINDY3, SPCS2, DENND2D, MRPS5, P2RX5, LUZP2, RBM15, WEE1, FEM1C, HLA-DPB1, MRNIP, SMYD4, POPDC3, GALNTL5, SEC14L1, UIMC1, WSB2, SERTAD4, PREP, FOXP1, RHEBL1, CH25H, ADIRF, FSTL1, SERPINI2, GUCA2B, MOXD1, TIGD3, ELAVL4, RPL35, RPL26, PRSS3, CAMK1G, MACIR, DHX8, POTED, KHDC1, NEFL, PDK3, H1-0, NPIPB15, LRIG3, ADTRP, MEF2A, ECEL1, COL5A2, LRRC56, FZD7, RPL7, NRN1, RPS6, RPL30, TRIM48, PITPNB, EML4, MORN5, LAMB3, RABIF, EPHX4, LYRM4, GRPEL2, TUBA4B, C1QL2, DHRS4, TOX3, RAB15, TAMALIN, DHDH, ELMO3, SLC49A4, APOL2, CXCL2, PTH2R, RTKN2, CD53, CMC4, DYNLT3, KCTD12, CABP1, SYNE4, DTNB, RPS7, TIRAP, NEK2, UBXN10, CHD9, TIA1, VANGL2, STBD1, ADGRF4, VXN, B3GLCT, CCKBR, METTL21A, NUAK1, FBLN2, ERMARD, LAMA4, OR14I1, NPNT, PPEF1, RADIL, SH3RF1, MEPE, PGAP1, PABPC1L2A, PPP2R2B, TDRKH, SLC39A10, APLN, IGFBP3, MOB3A, OPTN, BEND5, DLEC1, CTXN1, PLCD3, PSME2, MICU3, GATB, HMGN3, OLFM3, NIP7, RETREG2, IP6K2, HLA-DRB1, LUZP1, KDM4C, NDST4, MS4A4A, NPIPB3, CD74, FCER1G, NT5DC3, MC4R, DYNLT5, PBX4, HTR3A, RAB3D, TMSB10, HS3ST4, NPY5R, RGS9, VSTM2L, BRINP3, MCHR1, LOXL2, LMCD1, ALDH7A1, ASB6, TRPC3, NUPR1, RASD1, C1orf21, CD163, SMAD9, GABRQ, BTN2A2, HYAL3, CBLN1, KLHL35, DELE1, SAP30L, MKX, STX2, GSTO2, SERPINF1, TRMT10A, MIEF1, SBNO1, HRH1, TAF4B, SV2C, ARHGAP27, TIMP1, STAT6, DENND11, KCNS1, SYT6, CA10, PPP1R14C, CRYM, ENTREP2, RPS19, SSBP2, DGKD, CAPS2, LIX1, GRP, BTN3A2, LTK, CACNG2, PTGIS, UBE2D4, TP53TG3, CDC42SE2, WDR19, RPL10A, KBTBD3, HMGN1, XKR9, C8orf34, VSNL1, CLEC4G, HTR1E, RPL12, FAU, MCM3, MPND, AKAP7, SYT12, WSCD2, BHLHE22, PCSK5, C6orf120, KLK7, EPHA8, DLG5, TNK1, FMN1, STEAP2, ZNF365, PHLDA2, BRD1, PWWP3B, CDK5, HMGN2, MYBPHL, SLC39A2, FSTL4, IGFBP6, RAP2A, ASS1, CHAF1A, WDR36, TAGLN2, TFPT, CDK5RAP2, ERC1, GSK3B, CASQ1, RFK, CHSY3, CFAP300, FRZB, ATRNL1, EGFL6, MFGE8, XKR4, RARG, IQCK, ZIM2, CCNB1, RRP12, FOXO1, NDEL1, FAM13A, RPL37A, SMPX, MARCO, SMIM43, TNFRSF1A, ALDH2, AHI1, PRKCG, NEDD8, LOXL1, CDT1, PSME3, DDX59, RARB, RPS18, ZNF362, PENK, FAM181A, ANKRD18B, TMEM243, CCDC191, NOS2, PCDH11Y, RPP40, SEH1L, KIF17, AARSD1, SRP14, SEC16B, PVALB, COL24A1, ITIH2, RPL4, NBL1, HDAC4, SMYD2, TEX29, DUSP3, PLAGL1, SMAD7, WDR1, SORCS1, UBE3D, LRATD1, ANAPC4, RHOC, ENO4, LGI3, RWDD2B, PLAUR, DIRAS3, MAP3K5, PDGFRA, RPS8, PTTG1IP, ARL5A, LIN28B, BTG3, CDKN2D, ZMAT1, MTRF1L, RUNDC1, AP1S1, BRAT1, AIM2, TIGAR, KCNC3, GOLGA8A, TAS2R30, CYRIB, CCDC110, KCNC1, BNIP2, CIDEB, TDO2, PGA3, ATG7, DAW1, CIMIP2C, BMP8B, SLC25A37, SAMD9L, RIN1, ADRA1D, SUSD5, ADAMTS3, NFIA

Column: HBM-45-e26641-s002.xlsx-Individual_gene_morph_means-Unnamed_7
Genes (539): LRATD1, CCNB1, CDC42SE2, WDR19, ADO, RAB27B, ADRA1D, CACNG2, RUNDC1, OAZ2, LUC7L, MYO5B, AARSD1, TTC21A, MRNIP, IGFBP6, GNA15, CTCF, CALM3, HDAC4, NPEPL1, ANKRD49, DYNLT5, RPL35, PCDH11X, LAMA3, RPL13, SCN1A, ABTB2, APOL2, STAT6, TIRAP, TAGLN2, OR14I1, ARPC4, SCN1B, TMCO4, TUBA4B, RASSF4, DHDH, PCDHGB4, CDKN2D, CHRM2, BTN3A2, XKR4, CENATAC, COL24A1, RPL26, RABIF, NPIPB3, PTTG1IP, APLNR, RPH3A, PREP, CCDC191, XKR9, MYBPHL, TRPC1, HMGN1, MAMLD1, C5orf24, AIM2, LOXL1, SEC31B, ENO4, NRN1, DELE1, GRPEL2, FAM13A, SMPX, TOX3, RPL37A, SUSD5, SAP30L, PCDH11Y, HMGN2, WFIKKN2, SOST, PSME2, CH25H, DHRS4, ADIRF, MC4R, PLAGL1, SMYD2, ZNF667, DDX55, RPS18, RTKN2, MINDY3, SPMIP6, SERPINF1, CCDC110, FOXP1, ANTXR2, LRRC4, PPP1R14C, DGKD, DIRAS3, POPDC3, TUT4, PTH2R, EHMT1, ATRNL1, TNFRSF1A, NFIB, NOP16, CCKBR, PAWR, RHOC, BRINP3, CCN2, ABI3BP, CA10, RPS7, CFP, RPL18, CFAP144, BMP8B, P2RX5, SDSL, N4BP2, KBTBD6, MCM3, BMP4, CTXN1, RARG, LGI3, ANAPC4, PCSK5, ZIM2, PRSS3, TRPC3, TINCR, PHLDA2, FAM81A, SLC49A4, MOB3A, RRP12, NETO2, NPNT, GGCX, DYNLT3, GPATCH4, YIPF1, KCTD12, TIA1, RALGAPA2, SAE1, OLFM3, PIK3CD, PRUNE2, INSYN2A, PENK, EPDR1, STARD4, FAT4, CIDEA, PPEF1, OSTF1, SERPINI2, HRH1, RAB3D, EMC3, JAK2, MEGF11, SLC38A5, PCDHGC5, KCNC1, AHI1, ETV1, UBXN10, CHD9, B2M, EPN3, AKAP7, LAMB3, CCDC25, ERC1, ADGRF4, C6orf120, BTN2A2, NPY5R, CLEC4G, FANCG, BTG3, WDR36, UFL1, PRKG1, FBLN2, SMPD3, CD74, LIX1, OLFML2B, NEFL, RPS6, POTED, SEMA5A, CBLN1, CD163, RPL34, MAL2, ZNF177, HLA-DMB, CAMK1G, PPP2R2B, DENND11, FREM3, THSD4, GALNT13, NPIPB15, ANO3, KHDC1, MEF2A, CMKLR1, DKK1, CDK5, ERMARD, EIF3E, PLK5, ASS1, BMP8A, BACE2, RAP2A, PBX4, RGS9, SIX4, LIN28B, KRT222, RPS10, OCM2, CMTM3, SH3RF1, LMCD1, TENT5A, SAMD9L, SYT6, TESPA1, METTL21C, NT5DC3, FJX1, H1-0, TIGD3, C1QL2, PDLIM5, TM6SF1, ZNF365, MOXD1, CCNYL1, RFXAP, GSTO2, TAS2R30, SLC16A6, GATB, KCNMB4, RWDD2B, CEP57, MAP3K3, SPSB2, SYCE1, BNIP2, ITIH2, RAD54B, CXCL2, FNBP4, PLXNA1, ATG5, ADTRP, SV2C, PTGIS, PMAIP1, FMN1, SBNO1, MPND, EML4, L3MBTL1, C8orf34, BRWD3, CEP95, SLC20A1, INA, ST6GALNAC5, STON1, MARCO, PELI3, KCNA1, TFPT, NACA, RBFA, TMEM243, CDT1, RPL7, IP6K2, USP37, HYI, PGAM5, SERTAD4, APLN, CIDEB, B3GLCT, COL5A2, TBL1Y, SEC14L1, MCHR1, C1orf53, SNX10, PLAUR, CCDC39, PDK3, NDEL1, RARB, KCNIP4, BEND5, ZNF395, PWWP3B, CABP1, CDH3, GRP, CLDN5, SEC16B, PABPC1L2A, MRPS5, KLK7, PTPRK, NOS2, BHLHE22, SH3BGRL2, UMODL1, ALDH1A3, NPTX2, CHSY3, EFNB2, PLXDC2, KCNQ5, CAPS2, ALDH2, PGA3, SPARC, CHD1, PCOLCE2, VSTM2L, NIP7, IFTAP, MKX, AQP11, CEACAM19, METTL21A, LGALS1, TDO2, DBI, DENND2D, FAM181A, MXD4, P2RY2, TNK1, ITM2A, PLCD3, CUX1, DNAJC27, ZMAT1, GALNTL5, ADAMTS5, RPL4, TAS2R45, CRYM, MAP3K5, DAW1, EGFL6, NDST4, SHD, FZD7, SYNE4, FAM117A, AP1S1, RPL10A, CD70, SMYD4, DDAH2, SPCS2, DCLK3, ELAVL4, SEH1L, MYL3, LIMK2, SLC67A1, TIGAR, DLG5, MIEF1, RAB3B, HSF4, FKBP1B, HLA-DRB1, WDR1, KRT5, AQP5, EPHX4, GAP43, MS4A4A, WSCD2, HS3ST4, CPLX3, LUZP1, PSME3, TEX29, CHCHD6, RILP, ALDH7A1, TSEN54, MORN5, STBD1, ANKFY1, PLEKHH2, LGR6, VXN, CACNG3, GOLGA8A, RPS19, STEAP2, REV3L, LAMA4, LRRC4C, CHAF1A, ATP6V1C1, IPCEF1, LOXL2, DLEC1, PPP1R35, SMIM43, HYAL3, TAF4B, KDM4C, RHO, RGS22, BRD1, RETREG2, SLC29A4, HLA-DPB1, FEM1C, MMP3, ZFP36, VSNL1, CDH2, FOXO1, PRSS16, DUSP3, ECHDC2, GTPBP1, DHX8, KCNV1, FSTL4, HTR3A, BANK1, ELMO3, THOC2, LRRC56, TDRKH, CMC4, TUSC2, RIN1, AHNAK, LYRM4, CELSR1, RYR3, TPBG, TMEM81, RPS8, NBL1, RGPD1, OPN3, STK33, ATP8B2, TMPO, RPP40, DACH2, TBL1X, IQCK, SYNDIG1, CFAP298, NUPR1, ASGR2, UBE3D, WEE1, PDGFRA, RADIL, BRAT1, CHIC1, UBE2D4, RHEBL1, RPL30, PEA15, KCNS1, SLC39A2, LRIG3, SORCS1, KBTBD3, RPS20, KCNC2, DDX59, MTRF1L, RFK, UBA5, RPL12, CCDC136, TSHZ2, FRZB, RASD1, CFAP45, VPS26B, SLC35F4, SAFB2, ARL5A, GPC2, KIF17, KHDC1L, CLRN3, UIMC1, MFGE8, TRMT10A, MEPE, NFIA, PPM1M, C4A, ASB6, SMAD7, FANCI, CBLN4, KCNC3, GABRQ, HTR1E, NEURL1B, LPL, GSK3B, STX2, PVALB, ZNF662, CDK5RAP2, SSBP2, TP53TG3, CD53

Column: HBM-45-e26641-s002.xlsx-Individual_gene_morph_means-Unnamed_14
Genes (148): CYP4F12, LHX6, ITGB4, PPP1R1A, MGP, NQO1, MGAT4C, OPTN, CDH12, CHST8, DEMA1, GABRE, TTN, DBX2, CAMK1D, CDHR1, CAMKK1, SULF1, NUDCD3, PTPN3, RPH3AL, GALNT16, BCL6, POTEF, RASL12, L1TD1, CES5A, SLC17A5, MT1G, TGFBI, FYRD1, IRX3, LRCH1, SNX27, STIM1, TUBA3D, ZNF541, TEX26, ANGPT1, PCDH18, PRR15, CD247, EBPL, NR4A3, DNAJC5G, FSTL4, PTGER3, POGLUT2, TENM4, MAST3, M1AP, IL20RA, CFAP210, CELSR2, SPIDR, KRT33B, HSPB8, RGS12, NR4A2, CRYBG3, TRIM29, TP53I3, PARVB, PHF11, IL13, UNC13A, SEPHS2, PLA2G4A, HRH3, KCTD8, TET3, FKBP1A, RYR2, CADM3, COX11, CYP26B1, AKAP14, BATF3, ANKRD50, SLC22A9, HAUS7, ENC1, PDLIM3, DCHS2, ISG15, ACTN1, RTTN, KDM1B, CFAP45, PRSS23, TNNI3, THOC3, RBM20, DCSTAMP, KIAA1586, PDGFD, ADAMTS19, ZNF436, EPPK1, AQP1, CD38, ESD, PRRX1, TNNT1, PPFIA4, NPTX2, DGKA, NUMBL, SNRNP27, TLL1, DSP, THBS3, INKA2, PLCB4, PAX2, OLFM1, PCDHB4, TEF, CRACDL, SYDE2, LIPH, KCTD4, ZIC1, BMAL1, CACNA1F, DOC2A, PDZD2, KLK8, CAPSL, PTGER4, GTF3A, NR2F2, IL1B, TRIM14, FEZF1, KRT31, RGMA, SLC17A6, GAPVD1, GOLT1A, NPTXR, C8orf82, SNAPC5, ZIC4, GSG1L, SNCG, SYNPR, VWA3A

Column: HBM-45-e26641-s002.xlsx-spintest_results-Note_p_values_from_the_permutation-based_spin_test_Cells_are_highlighted_green_in_the_upper_half_if_they_are_reported_in_the_text
Genes (37): GABRQ, NPTX2, NAAA, ANO3, BRAT1, DTNB, NELL1, RAB27B, ANGPT1, CYP26B1, NOP53, RAD54B, ENO4, RGS9, MYL3, ENC1, AP1S1, PLCD3, FANK1, PAK1, CD99, GABARAP, DDAH2, TMEM268, MDK, SEMA5A, SOST, STK33, YIPF1, NPL, LYRM4, KCTD8, PLAGL1, IL6R, CLEC4G, SMPX, CADPS2
